Paper: PMC10915517
Gene lists read by software from the paper's tables and supplementary files (Rummagene). Names were converted to human gene symbols, whatever the organism studied; row order is not kept.

Column: mmc1.docx-1-Gene_Pedigree
Genes (25): PTPN13 SZT2 GABRP YTHDC2 AHI1 OBSCN TCN2 CRYBG1 SYNJ2 ARAP2 UMODL1 FLNB PKHD1L1 CROCC CARD14 VPS13C IL17RD CAPN1 RAB44 BLM TAS2R9 CCNC RNF123 INSYN2B LRP2

Column: mmc1.docx-3-Gene
Genes (12): BLM IL17RD SYNJ2 CCNC CRYBG1 CAPN1 AHI1 CARD14 RNF123 NLRP14 TCN2 VPS13C
